Source: Rummagene, which extracts columns of genes from supplementary tables. Genes are given as human symbols even where the study used another organism, and not in the table's order.

Genes (11): MPI, SEC23B, COG7, MPDU1, ATP6V0A2, ALG11, MGAT2, SRD5A3, PMM2, COG1, SLC35C1
Column: 10545_2011_Article_9370.nxml--Suspected_gene_defect
Caption: CDG-I group (Morava et al. 2008) or in the CDG-II group (Mohamed et al. 20**1**)  Overview of suggestive clinical featuresPMM2MPILLO analysis in fibroblasts“MPDU1Mutation analysisPlasma polyprenolsSRD5A3ALG11MGAT2SLC35C1Serum glycan profilingCOG1COG7ATP6V0A2SEC23B

Paper: PMC3137781
